Paper: PMC9453978
Gene lists read by software from the paper's tables and supplementary files (Rummagene). Names were converted to human gene symbols, whatever the organism studied; row order is not kept.

Column: ao2c00984.nxml--gene_ID
Caption: enzymes called lysine methyltransferases, and these methyl marks are selectively removed by lysine demethylases (**Table 1**)  Enzymes That Regulate H4K20 MethylationaKMT5AMMSETKMT5BKMT5CSMYD3SMYD5KDM7BLSD1nKDM9RAD23ARAD23BKDM7C
Genes (11): RAD23A NSD2 KMT5C SMYD3 PHF2 SMYD5 RAD23B PHF8 KMT5A KMT5B RSBN1
